Gene lists read by software from the paper's tables and supplementary files (Rummagene). Names were converted to human gene symbols, whatever the organism studied; row order is not kept.

Genes (127): LGALS14, APOD, C3, KIF3B, SP5, APOA1, SERF1B, PITX2, IFNAR2-IL10RB, MALRD1, SCARA3, H4C14, OLR1, FLVCR1, BIRC3, CXCL1, SVIL, GSTA1, LIMS4, LAMC2, CCL20, BCL2L2-PABPN1, SULF2, DKK1, SLC46A1, TTR, SETD1B, TRIM31, PANK3, ZFP36, CTNNAL1, CCDC186, GTF2A1, MFGE8, NFKB2, SERPINC1, BOLA2B, ASPRV1, BCL3, H2AC19, FGFR1, DUSP1, LIMS3, OAS1, REL, SEC24A, CPT1A, PPP1R14D, LRP1, CCND2, SOD2, ANKRD1, DUOX2, ID2, CCN1, EGR1, BNIP5, AMOTL2, SORCS2, ZC3H12D, FOXQ1, CLIP2, TRIO, MROH7, NFATC2, KLHL28, NPIPA7, SLC1A4, NAALAD2, PLEC, CADM1, HES1, SKIL, PLXNA2, EPPK1, DNAJB14, ADAMTS15, PRH2, KNG1, CREB3L3, FOS, ITGB8, IKBKE, UBD, PTCD3, KIAA1671, FAM187A, ITGAV, NMB, INHBB, RELB, SLC7A5, PLEKHO2, KDM6B, RNF213, GTF2IRD2, TNFAIP3, ST3GAL2, KIF1A, APOE, KMT2D, MATR3, LOC102724594, DDIT4, SLC9A3, LRP4, ANXA8, ZC3H12A, IGFBP4, BCAT1, SNCA, ARHGAP23, AGR2, CCN2, CUZD1, TMCC1, DPP4, NFKBIA, USP38, SCEL, SACK1G, TFF3, SQSTM1, MUC12, BHLHE40, SPTSSB, H2BC26
Column: spectrum.01368-24-s0002.xlsx-Table_S13-Unnamed_1

Paper: PMC11792502
